Paper: PMC7891008
Source: Rummagene, which extracts columns of genes from supplementary tables. Genes are given as human symbols even where the study used another organism, and not in the table's order.

Column: 12935_2021_Article_1823.nxml--Gene
Caption: Then, by performing multivariate Cox regression analysis, a prognostic signature consisting of seven IRGs (LCN**1**)  The detail information of the seven-IRGs risk signature based on multivariate Cox regression analysisLCN12CCL21RNASE2CGB5NRG4AGTR1NPR3
Genes (7): AGTR1 CCL21 CGB5 LCN12 NPR3 NRG4 RNASE2
